Paper: PMC10338307
Source: Rummagene, which extracts columns of genes from supplementary tables. Genes are given as human symbols even where the study used another organism, and not in the table's order.

Column: mmc4.pdf-21-Unnamed_0; main.pdf-21-Unnamed_0
Caption: Multimedia component 4
Genes (5): MAP2K4, MAPK8, METTL3, PSMB4, PSMB6
